Paper: PMC10020515
Gene lists read by software from the paper's tables and supplementary files (Rummagene). Names were converted to human gene symbols, whatever the organism studied; row order is not kept.

Column: fonc-13-1098429.nxml--Unnamed_0
Caption: Green (Thermo Fisher Scientific, USA) and the Rotorgene Cycler system (Rotorgene 3000 cycler system). **Table 1A**  The specific primers and reference gene sequences for RT-qPCR in (A) in vivo and (B) in vitro examinationA. In vitroCaspase-8p53FLTAPAF1KDRVEGFHPRTB2AGAPDHB. In vivoBcl-2TP53B2M
Genes (9): APAF1, B2M, BCL2, FLT1, GAPDH, HPRT1, KDR, TP53, VEGFA
